Paper: PMC13536713
Source: Rummagene, which extracts columns of genes from supplementary tables. Genes are given as human symbols even where the study used another organism, and not in the table's order.

Column: v1.xml-Table_1-Target
Genes (6): TET1, TET2, TET3, DNMT3B, DNMT3A, DNMT1

Column: v1.xml-Table_2-Target
Genes (8): KDM1A, EZH2, KDM2A, KDM6B, KDM6A, SETD1B, KDM4A, SMYD2
